Paper: PMC13672762
Gene lists read by software from the paper's tables and supplementary files (Rummagene). Names were converted to human gene symbols, whatever the organism studied; row order is not kept.

Column: v1.xml-Table_1-Gene
Genes (27): AMBRA1, ATG16L1, ATG5, ATG9A, BAD, BAX, BCL2, BCL2L1, BECN1, CASP8, CLN3, CTSB, CTSD, DRAM2, EIF4G1, GABARAP, GABARAPL1, HGS, HSPA8, HTT, MAPK14, MAPK8, PIK3CG, PIK3R4, RB1, SQSTM1, TGM2

Column: v1.xml-Table_2-Gene; v1.xml-Table_4-Genes
Genes (20): APOA1, APOB, APOE, BAX, BIRC3, CD44, CFLAR, EGR1, IL2, IL4, ITGAV, LAMA1, MMP3, NFKB1, PPARG, SOD1, TGFB1, TNF, VCAM1, VEGFA

Column: v1.xml-Table_3-Genes
Genes (26): ATG16L1, ATG5, ATG9A, BAD, BAX, BCL2, BCL2L1, BECN1, CASP8, CLN3, CTSB, CTSD, DRAM2, EIF4G1, GABARAP, GABARAPL1, HGS, HSPA8, HTT, MAPK14, MAPK8, PIK3CG, PIK3R4, RB1, SQSTM1, TGM2
